Source: Rummagene, which extracts columns of genes from supplementary tables. Genes are given as human symbols even where the study used another organism, and not in the table's order.

Genes (11): ATOX1, ATP7A, CCS, COG1, COG8, COX17, COX19, GAPDH, MT1A, MT2A, SCO1
Column: elife-24722-supp1.xlsx-Primers-Gene
Caption: and forty one positive hits co-isolating with ATP7A, as defined in Figure 1C and **Supplementary files 1**  Reagents and proteomic findings from neuroblastoma cells.Tabs contain table of antibodies and primers used in this study. BCS and Cu tabs include all proteome data from crosslinked ATP7A complexes isolated from BCS treated and copper treated neuroblastoma cells as indicated in Figure 1 and Material and methods. Cutoff selection criteria of hits are defined in Material and methods.DOI: http://dx.doi.org/10.7554/eLife.24722.013

Genes (1290): A2M, ABCD3, ABCF1, ABI2, ABRAXAS2, ACACA, ACAT2, ACBD3, ACIN1, ACLY, ACTB, ACTC1, ACTL6A, ACTN1, ACTN4, ACTR1A, ACTR1B, ACTR2, ACTR3, ADAR, ADD1, ADGRL2, ADGRV1, ADH5, ADNP, AFDN, AGK, AGL, AGO2, AHCY, AHCYL1, AHCYL2, AHNAK, AHNAK2, AHSA1, AIMP1, AIMP2, AKAP9, AKR1B1, ALB, ALDH18A1, ALDH3A1, ALDOA, ALYREF, ANP32B, ANXA1, ANXA2, ANXA7, AOC3, AP2A1, AP2A2, AP2B1, AP3D1, AP4S1, APEX1, API5, APOD, APOE, APOH, ARCN1, ARF3, ARF4, ARFIP2, ARG1, ARGLU1, ARHGDIA, ARHGEF2, ARHGEF7, ARID1A, ARID1B, ARL6IP4, ARPC1B, ARPC2, ARPC3, ARPC4, ARPC5, ASNSD1, ATP1A3, ATP2A2, ATP5F1A, ATP5F1B, ATP5F1C, ATP5MF-PTCD1, ATP7A, ATP7B, ATXN2, ATXN2L, BAG2, BANF1, BAZ1B, BCAS2, BCL2L2, BCLAF1, BLMH, BOLA2, BOP1, BRCC3, BRD3, BRIX1, BRK1, BTBD10, BTF3, BUB3, BUD31, C1QBP, C1orf35, C3, C4A, C8B, C8G, CAD, CAGE1, CALD1, CALM2, CALML5, CALR, CALU, CAND1, CANX, CAP1, CAPN1, CAPNS1, CAPRIN1, CAPZA1, CAPZB, CARM1, CASC3, CASP14, CBR3, CBS, CBX1, CBX3, CBX5, CCAR1, CCAR2, CCDC124, CCDC178, CCDC9, CCDC9B, CCT2, CCT3, CCT4, CCT5, CCT6A, CCT7, CCT8, CD99, CDC37, CDC42, CDC42BPA, CDC5L, CDH2, CDK5, CDK6, CDSN, CEBPZ, CENPB, CENPV, CEP170, CEP290, CEP97, CFL1, CHCHD1, CHD4, CHMP2A, CHTOP, CIAO1, CIAO2B, CIC, CIRBP, CKAP4, CKAP5, CKB, CLASP2, CLIC1, CLTA, CLTC, CMAS, CMYA5, CNBP, CNN3, CNOT1, CNOT10, CNOT2, CNOT3, CNOT7, CNOT9, COG1, COG2, COG4, COG5, COG7, COL1A1, COMMD2, COPA, COPB1, COPB2, COPE, COPG2, COPS6, CORO1C, COXFA4, CP, CPA4, CPNE1, CPNE3, CPSF1, CPSF4, CPSF6, CPSF7, CPT1A, CRABP2, CRCT1, CREB5, CREBBP, CRIP2, CRMP1, CRTC3, CSDE1, CSE1L, CSNK1D, CSNK2A1, CSNK2A2, CSRP2, CSTB, CSTF1, CSTF2, CSTF2T, CSTF3, CTBP1, CTBP2, CTNNA1, CTNNA2, CTNNB1, CTNNBL1, CTNND1, CTPS1, CTPS2, CTTN, CWC15, CYFIP1, DARS1, DAZAP1, DBH, DBN1, DCAF7, DCD, DCP1A, DCTN1, DCTN2, DCX, DDX1, DDX17, DDX18, DDX20, DDX21, DDX23, DDX27, DDX39A, DDX39B, DDX3X, DDX42, DDX46, DDX5, DDX50, DDX56, DDX6, DEK, DHX15, DHX30, DHX36, DHX57, DHX8, DHX9, DIS3, DKC1, DLAT, DMBT1, DNAJA1, DNAJA2, DNAJB1, DNM2, DOCK4, DOCK7, DPCD, DPF2, DPM1, DPYSL2, DPYSL3, DPYSL4, DPYSL5, DRG1, DSC1, DSC3, DSG1, DSP, DVL2, DYNC1H1, DYNC1I2, DYNLL1, EDC3, EDC4, EDF1, EEF1A1, EEF1A2, EEF1B2, EEF1D, EEF1G, EEF2, EFEMP1, EFTUD2, EIF1, EIF1AY, EIF2A, EIF2B4, EIF2S1, EIF2S2, EIF2S3, EIF3A, EIF3B, EIF3CL, EIF3D, EIF3E, EIF3F, EIF3G, EIF3H, EIF3I, EIF3L, EIF3M, EIF4A1, EIF4A2, EIF4A3, EIF4B, EIF4E, EIF4E2, EIF4G1, EIF4G2, EIF4H, EIF5A, EIF5B, EIF6, ELAVL1, ELAVL3, ELAVL4, ELOB, EMD, EMG1, EMILIN1, ENO1, ENO2, ENO3, EPPK1, EPRS1, ERH, ERO1A, EVPL, EWSR1, EXOSC10, EXOSC2, EXOSC4, EXOSC6, EXOSC8, EXOSC9, EZR, FABP5, FAF2, FAM120A, FAM167A, FAM89B, FASN, FAU, FBL, FBLN1, FEN1, FGB, FGG, FHL1, FIP1L1, FKBP4, FLG, FLG2, FLNA, FLOT1, FLOT2, FMR1, FN1, FN3KRP, FNBP1L, FRY, FSCN1, FSD1, FTSJ3, FUBP1, FUBP3, FUS, FXR1, FXR2, G3BP1, G3BP2, GANAB, GAPDH, GAPDHS, GAR1, GART, GATAD2A, GATAD2B, GCN1, GEMIN5, GET3, GGCT, GID8, GIGYF1, GIGYF2, GIT1, GIT2, GLUL, GNAS, GNB1, GNL3, GOLGA2, GOT1, GPHN, GPI, GPSM1, GSN, GSPT1, GSTP1, GTF2I, H1-0, H1-10, H1-2, H1-3, H1-4, H1-5, H2AC18, H2AC21, H2AC4, H2AX, H2AZ1, H2BC15, H2BC17, H2BC26, H3-3A, H3C1, H3C15, H4C1, HACL2, HADHB, HAL, HAUS8, HBA1, HBD, HBZ, HDAC2, HDGF, HDGFL2, HDLBP, HEXIM1, HINT1, HIP1, HIVEP2, HMGA1, HMGB1, HMGB2, HMGB3, HMGN1, HMGN2, HMGN3, HMGN4, HNRNPA0, HNRNPA1, HNRNPA2B1, HNRNPA3, HNRNPAB, HNRNPC, HNRNPD, HNRNPDL, HNRNPF, HNRNPH1, HNRNPH2, HNRNPH3, HNRNPK, HNRNPL, HNRNPM, HNRNPR, HNRNPU, HNRNPUL1, HNRNPUL2, HOMER3, HP1BP3, HPRT1, HRNR, HSD17B10, HSD17B4, HSP90AA1, HSP90AB1, HSP90B1, HSPA1A, HSPA4, HSPA5, HSPA8, HSPA9, HSPB1, HSPD1, HSPE1-MOB4, HSPH1, HYOU1, IARS1, IARS2, IDH3G, IGF1, IGF2BP2, IGF2BP3, IGFBP4, IGLL5, IK, ILF2, ILF3, IMMT, IMP4, INA, INTS3, IPO5, IPO7, IPO9, IRF2BP2, ISL1, ISOC1, ITIH1, ITIH4, IVL, JCAD, JCHAIN, JUP, KCTD20, KDM1A, KHDRBS1, KHSRP, KIF1B, KIF2A, KIF5A, KIF5B, KIF5C, KLHL29, KPLCE, KPNA1, KPNA2, KPNA6, KPNB1, KPRP, KRT1, KRT10, KRT14, KRT15, KRT16, KRT17, KRT2, KRT23, KRT27, KRT3, KRT31, KRT32, KRT33B, KRT35, KRT36, KRT4, KRT5, KRT6A, KRT6B, KRT6C, KRT71, KRT72, KRT77, KRT78, KRT79, KRT80, KRT82, KRT83, KRT85, KRT86, KRT9, KRTAP11-1, KRTAP2-2, KTN1, LANCL1, LARP4B, LARS1, LASP1, LCE1C, LCE3D, LCN1, LDB1, LDHA, LDHB, LEMD2, LGALS1, LGALS3, LGALS7, LIMA1, LIMCH1, LMAN1, LMF2, LMNA, LMNB1, LMNB2, LRRC15, LRRC47, LRRC59, LRRIQ1, LRSAM1, LSM1, LSM12, LSM14A, LTF, LUC7L, LUC7L2, LUC7L3, LYAR, LYZ, MACROH2A1, MACROH2A2, MAGED1, MAGOH, MAGOHB, MAK16, MAN2A1, MAP1A, MAP1B, MAP2, MAP4, MAP7, MAPRE1, MARCKS, MATR3, MCM5, MCRIP1, MDC1, MDH1, MDH2, MDK, MEAF6, MEX3A, MFAP1, MIA3, MIF, MMS19, MOGS, MOV10, MRPL14, MRPL16, MRPS12, MSI1, MSI2, MSRB3, MT-CO2, MTA1, MTCL2, MTHFD1, MTREX, MVB12A, MYBBP1A, MYEF2, MYH10, MYH9, MYL12A, MYL6, MYO1A, MYO1B, MZT1, MZT2B, NAGK, NAP1L1, NAP1L4, NARS1, NAT10, NCBP1, NCBP2, NCCRP1, NCKAP1, NDUFA10, NEDD1, NEDD8, NEFH, NEFM, NELFA, NES, NFAT5, NFIB, NGRN, NHP2, NIFK, NIP7, NME1, NME1-NME2, NME7, NOC2L, NOC3L, NOLC1, NONO, NOP2, NOP56, NOP58, NOP9, NPC1, NPM1, NSF, NSUN2, NUCKS1, NUCLEOLIN, NUDC, NUDCD1, NUDCD3, NUDT21, NUMA1, NUP107, NUP133, NUP153, NUP155, NUP160, NUP214, NUP35, NUP37, NUP43, NUP85, NUP88, NUP93, NUP98, NXF1, OGT, P4HB, PA2G4, PABPC1, PABPC4, PAICS, PAIP1, PALLD, PARD3, PARK7, PARP1, PBRM1, PCBP1, PCBP2, PCBP3, PDAP1, PDCD11, PDCD5, PDCD6, PDCD6IP, PDIA3, PDIA4, PDIA6, PDLIM1, PDLIM4, PDLIM5, PDLIM7, PDRG1, PDS5A, PDS5B, PELP1, PES1, PFDN1, PFDN2, PFDN4, PFDN5, PFDN6, PFKM, PFN1, PFN2, PGAM1, PGAM5, PGK1, PHB1, PHB2, PHF5A, PHF6, PHGDH, PHOX2A, PHOX2B, PIH1D1, PITPNM3, PKIA, PKM, PKP1, PKP3, PLEC, PLEKHA6, PLEKHD1, PNN, POF1B, POLR2B, POLR2E, POLR2H, PPAN-P2RY11, PPARD, PPIA, PPID, PPIG, PPIH, PPL, PPM1G, PPP1CA, PPP1CB, PPP1CC, PPP1R12A, PPP1R9B, PPP2CA, PPP2CB, PPP2R1A, PPP2R2A, PPP2R5D, PRDX1, PRDX2, PRDX3, PRDX4, PRDX5, PRDX6, PRKACB, PRKAR2B, PRKCSH, PRKDC, PRMT1, PRPF19, PRPF31, PRPF38A, PRPF38B, PRPF4, PRPF6, PRPF8, PRPS2, PRR36, PRRC2A, PRRC2C, PRSS12, PSIP1, PSMA1, PSMA5, PSMA6, PSMC1, PSMC2, PSMC5, PSMD1, PSMD13, PSMD2, PSMD3, PSMD4, PSPC1, PTBP1, PTBP3, PTGES3, PTPN23, PUF60, PUM1, PUM2, PUM3, PURB, PYM1, QSOX1, RAB10, RAB7A, RACK1, RAD50, RAE1, RALY, RAN, RANBP1, RANBP2, RANGAP1, RAP1GDS1, RARS1, RBBP4, RBBP7, RBM11, RBM12B, RBM14, RBM25, RBM28, RBM39, RBM4, RBM8A, RBMX, RC3H1, RCC2, RFC3, RFC4, RNF2, RNF214, RNF31, RNH1, RNMT, RO60, RPA1, RPA2, RPAP3, RPF2, RPL10, RPL10A, RPL11, RPL12, RPL13, RPL13A, RPL14, RPL15, RPL17-C18orf32, RPL18, RPL18A, RPL19, RPL21, RPL22, RPL22L1, RPL23, RPL23A, RPL24, RPL26, RPL27, RPL27A, RPL28, RPL29, RPL3, RPL30, RPL31, RPL32, RPL34, RPL35, RPL35A, RPL36, RPL36A, RPL37A, RPL38, RPL4, RPL5, RPL6, RPL7, RPL7A, RPL7L1, RPL8, RPL9, RPLP0, RPLP1, RPLP2, RPN2, RPS10, RPS11, RPS12, RPS13, RPS14, RPS15, RPS15A, RPS16, RPS17, RPS18, RPS19, RPS2, RPS20, RPS21, RPS23, RPS24, RPS25, RPS26, RPS27, RPS27A, RPS27L, RPS28, RPS29, RPS3, RPS3A, RPS4X, RPS5, RPS6, RPS7, RPS8, RPS9, RPSA, RRBP1, RRM1, RRP1, RRP12, RRS1, RSL1D1, RSRC2, RTCB, RTL1, RTRAF, RUFY1, RUVBL1, RUVBL2, S100A11, S100A14, S100A2, S100A6, S100A7, S100A8, S100A9, SACS, SAFB, SAMD4A, SAP18, SART1, SBSN, SCAF11, SCCPDH, SCRIB, SCYL2, SEC13, SEC16A, SEC22B, SEC23A, SEC23B, SEC23IP, SEC24A, SEC24B, SEC24C, SEC24D, SEC31A, SEH1L, SEPTIN6, SEPTIN7, SEPTIN9, SERBP1, SERPINB12, SERPINB4, SERPINB5, SET, SF1, SF3A1, SF3A2, SF3A3, SF3B1, SF3B2, SF3B3, SF3B5, SF3B6, SFN, SFPQ, SFXN1, SGPL1, SH3GL1, SHC1, SIN3A, SKIC3, SKIC8, SKP1, SLC25A1, SLC25A3, SLC25A4, SLC25A5, SLC25A6, SLC3A2, SLIRP, SLTM, SMARCA1, SMARCA4, SMARCA5, SMARCB1, SMARCC1, SMARCC2, SMARCD1, SMARCD2, SMARCE1, SMC1A, SMC3, SMCHD1, SMG1, SMG5, SMG6, SMG8, SMG9, SMTNL2, SMU1, SND1, SNRNP200, SNRNP27, SNRNP40, SNRNP70, SNRPA1, SNRPB, SNRPC, SNRPD1, SNRPD2, SNRPD3, SNRPF, SNRPG, SNU13, SNX27, SON, SPRR1A, SPRR1B, SPRR2A, SPRR2D, SPRR2E, SPRR2G, SPTAN1, SPTBN1, SPTBN2, SQSTM1, SREK1, SRI, SRP14, SRP9, SRPK1, SRRM1, SRRM2, SRRT, SRSF1, SRSF10, SRSF11, SRSF2, SRSF3, SRSF4, SRSF5, SRSF6, SRSF7, SRSF9, SSRP1, ST13, STAT3, STAU1, STAU2, STIP1, STK24, STK3, STMN1, STRAP, STXBP1, SUB1, SUMO1, SUMO2, SUN1, SUPT16H, SUPT5H, SYNCRIP, SYNPO2, TAF15, TAGLN2, TALDO1, TARDBP, TARS1, TBC1D5, TBCA, TBK1, TBL1XR1, TBL2, TBL3, TCAF1, TCF12, TCF4, TCOF1, TCP1, TDRD3, TECR, TELO2, TES, TEX10, TF, TGIF2LX, TGM1, TGM3, THEM6, THOC6, THRAP3, THYN1, TIA1, TJP1, TKT, TLN1, TMA16, TMA7, TMED10, TMEM33, TMPO, TMX1, TNPO1, TNPO2, TNPO3, TOP1, TOP2B, TOP3B, TOR1AIP1, TP53BP1, TPI1, TPM1, TPM3, TPM4, TPR, TRA2A, TRA2B, TRAF2, TRAPPC11, TRAPPC3, TRAPPC9, TRIM21, TRIM25, TRIM28, TRIM29, TRIR, TRMT112, TSG101, TSLIG3A, TSLIG3B, TTI1, TUBA1A, TUBA1B, TUBA4A, TUBB, TUBB2A, TUBB3, TUBB4A, TUBB4B, TUBB6, TUBG1, TUBGCP2, TUBGCP3, TUBGCP4, TUBGCP6, TUFM, TXLNA, TXN, U2AF1, U2AF2, UBA1, UBA52, UBAP2L, UBQLN4, UBR4, UBTF, UCHL1, UNK, UPF1, UPF2, UPF3B, UQCRC1, URI1, USO1, USP29, USP39, USP9X, UXT, VAC14, VARS1, VAT1, VAV3, VBP1, VCP, VDAC1, VDAC2, VGF, VIM, VNN1, VPS11, VPS16, VPS26B, VPS28, VPS35, VPS37B, VTN, WARS1, WASHC2C, WDR12, WDR18, WDR26, WDR36, WDR43, WDR6, WDR62, WDR82, XPO1, XPO7, XRCC5, XRCC6, XRN1, XRN2, YBX1, YBX2, YBX3, YTHDF2, YTHDF3, YWHAB, YWHAE, YWHAG, YWHAH, YWHAQ, YWHAZ, YY1, ZC3HAV1, ZCCHC14, ZNF185, ZNF207, ZNF274, ZNF512, ZNF598, ZYX
Column: elife-24722-supp1.xlsx-BCS-GENE

Genes (1573): A2M, AASDHPPT, AATF, ABAT, ABCA7, ABCD3, ABCE1, ABCF1, ABI2, ABRAXAS2, ACACA, ACAT2, ACIN1, ACLY, ACP1, ACTB, ACTBL2, ACTC1, ACTL6A, ACTN1, ACTN4, ACTR1A, ACTR2, ACTR3, ADAR, ADD1, ADD3, ADGRL2, ADH5, ADNP, ADO, AFG2A, AGK, AGL, AGO2, AGO3, AHCTF1, AHCY, AHCYL2, AHNAK, AHNAK2, AHSA1, AIMP1, AIMP2, AKAP8, AKAP8L, AKAP9, AKR1B1, ALB, ALDH18A1, ALDOA, ALYREF, ANKHD1, ANP32B, ANXA2, AOC3, AP2A2, AP2B1, AP2M1, AP3B2, AP3D1, APEX1, API5, APOC3, APOD, APOE, APOH, AQR, ARCN1, ARF3, ARF4, ARGLU1, ARHGEF2, ARHGEF7, ARID1A, ARID1B, ARIH1, ARL6IP4, ARPC1B, ARPC2, ARPC3, ARPC4, ARPC5, ASCC2, ASNS, ATAD3A, ATIC, ATP1A3, ATP2A2, ATP2A3, ATP5F1A, ATP5F1B, ATP5F1C, ATP5ME, ATP5MF-PTCD1, ATP5MG, ATP5PB, ATP5PD, ATP5PO, ATP6V1H, ATP7A, ATXN2, ATXN2L, BABAM1, BABAM2, BAG2, BANF1, BAZ1B, BCAS2, BCL2L2, BCLAF1, BOLA2, BOP1, BRD3, BRIX1, BTBD10, BTF3L4, BUB3, BUD31, C11orf98, C1QBP, C1R, C1orf35, C2CD5, C2orf68, C3, C4A, C5orf24, C8B, C8G, CACNA2D1, CAD, CALD1, CALM2, CALR, CALU, CAND1, CANX, CAPN5, CAPNS1, CAPRIN1, CAPZA1, CAPZA2, CAPZB, CARM1, CASC3, CASP3, CBS, CBX1, CBX3, CBX5, CBX8, CCAR1, CCAR2, CCDC124, CCDC18, CCDC191, CCDC9, CCDC9B, CCP110, CCT2, CCT3, CCT4, CCT5, CCT6A, CCT7, CCT8, CDC37, CDC42, CDC42BPA, CDC42BPB, CDC5L, CDC73, CDH2, CDK11B, CDK2AP2, CDK5, CDK6, CDSN, CDV3, CEBPZ, CELF1, CELF2, CENPB, CENPV, CEP170, CEP97, CFL1, CHAMP1, CHCHD3, CHD4, CHERP, CHIA, CHTOP, CIAO2B, CIRBP, CKAP4, CKAP5, CKB, CKMT1A, CLASP2, CLK3, CLTA, CLTB, CLTC, CMAS, CNBP, CNN3, CNOT1, CNOT10, CNOT11, CNOT2, CNOT3, CNOT7, CNOT9, CNTN1, COG2, COG4, COG6, COG7, COIL, COMMD3, COPA, COPB1, COPB2, COPG1, COPG2, COPS6, COPZ1, CORO1B, CORO1C, COX4I1, COX5A, COX5B, COX7A2, COXFA4, CP, CPEB4, CPNE1, CPNE3, CPSF1, CPSF2, CPSF3, CPSF6, CPSF7, CPT1A, CREBBP, CRIP2, CRMP1, CRNKL1, CRTC3, CSDE1, CSE1L, CSNK2A1, CSNK2A2, CSRP2, CSTF1, CSTF2, CSTF2T, CSTF3, CTBP1, CTBP2, CTCF, CTNNA1, CTNNA2, CTNNB1, CTNNBL1, CTNND1, CTPS1, CTR9, CTTN, CUL3, CUL7, CWC15, CYB5R3, CYFIP1, DAB2, DACH1, DACT1, DARS1, DAZAP1, DBH, DBN1, DBNL, DCAF7, DCD, DCLK2, DCLRE1B, DCP1A, DCP1B, DCP2, DCTN1, DCTN2, DCX, DDX1, DDX17, DDX18, DDX20, DDX21, DDX23, DDX24, DDX27, DDX39A, DDX39B, DDX3X, DDX42, DDX46, DDX47, DDX5, DDX50, DDX52, DDX56, DDX6, DDX60, DEK, DHX15, DHX16, DHX30, DHX36, DHX57, DHX8, DHX9, DIDO1, DIS3, DIS3L, DKC1, DLAT, DLST, DNAH5, DNAJA1, DNAJA2, DNAJB1, DNAJC11, DNM1L, DNM2, DNMT3A, DNTTIP2, DOCK7, DPF2, DPM1, DPYSL2, DPYSL3, DPYSL4, DPYSL5, DRG1, DSC1, DSG1, DSP, DYNC1H1, DYNC1I2, DYNC1LI1, DYNC1LI2, DYNLL1, DYNLT1, DYRK1A, E4F1, EBNA1BP2, EDC3, EDC4, EDF1, EEF1A1, EEF1A2, EEF1B2, EEF1D, EEF1E1, EEF1G, EEF2, EFTUD2, EHMT2, EIF1AY, EIF2A, EIF2AK2, EIF2S1, EIF2S2, EIF2S3, EIF3A, EIF3B, EIF3C, EIF3CL, EIF3D, EIF3E, EIF3F, EIF3G, EIF3H, EIF3I, EIF3K, EIF3L, EIF3M, EIF4A1, EIF4A2, EIF4A3, EIF4B, EIF4E, EIF4E2, EIF4G1, EIF4G2, EIF4G3, EIF4H, EIF5A, EIF5B, EIF6, ELAVL1, ELAVL3, ELAVL4, ELOB, ELOC, EMC2, EMD, EMG1, EMILIN1, ENAH, ENO1, ENO2, ENTPD1, ENY2, EP300, EPB41L5, EPHX2, EPM2AIP1, EPRS1, EPS15L1, ERC1, ERH, EWSR1, EXOC4, EXOSC1, EXOSC10, EXOSC2, EXOSC3, EXOSC4, EXOSC5, EXOSC6, EXOSC7, EXOSC8, EXOSC9, EZR, FAM111B, FAM120A, FAM120C, FAM167A, FAM89B, FARP1, FASN, FAU, FBL, FBLN1, FEN1, FERMT2, FGB, FGG, FHL1, FIGNL1, FIP1L1, FKBP15, FKBP4, FLG, FLG2, FLNA, FLOT1, FLOT2, FMR1, FN1, FNBP1L, FRG1, FSCN1, FSD1, FTSJ3, FUBP1, FUBP3, FUS, FXR1, FXR2, G3BP1, G3BP2, GANAB, GAPDH, GAPDHS, GAR1, GART, GATAD2A, GATAD2B, GCN1, GDI1, GEMIN4, GEMIN5, GET3, GIGYF1, GIGYF2, GIT1, GLE1, GLS, GLUD1, GLUL, GLYR1, GMPS, GNAI2, GNAS, GNB1, GNB2, GNE, GNL1, GNL3, GOLGA2, GOT1, GPATCH4, GPI, GPSM1, GRWD1, GSE1, GSN, GSPT1, GSTP1, GTF2I, GTF3C1, GTF3C4, GTPBP4, H1-0, H1-10, H1-2, H1-3, H1-4, H1-5, H2AC18, H2AC21, H2AC4, H2AX, H2AZ1, H2BC11, H2BC12, H2BC17, H2BC26, H3-3A, H3C1, H3C15, H4C1, HADHA, HADHB, HAND1, HAND2, HBA1, HBD, HCFC1, HCK, HDAC2, HDGF, HDGFL2, HDHD5, HDLBP, HEATR1, HELZ, HERC1, HEXIM1, HINT1, HIVEP2, HK1, HMG20A, HMGA1, HMGB1, HMGB2, HMGB3, HMGN1, HMGN2, HMGN3, HMGN4, HNRNPA0, HNRNPA1, HNRNPA2B1, HNRNPA3, HNRNPAB, HNRNPC, HNRNPD, HNRNPDL, HNRNPF, HNRNPH1, HNRNPH2, HNRNPH3, HNRNPK, HNRNPL, HNRNPLL, HNRNPM, HNRNPR, HNRNPU, HNRNPUL1, HNRNPUL2, HP1BP3, HRNR, HSD17B10, HSD17B11, HSD17B4, HSP90AA1, HSP90AB1, HSP90B1, HSPA12A, HSPA1A, HSPA4, HSPA4L, HSPA5, HSPA8, HSPA9, HSPB1, HSPD1, HSPE1-MOB4, HSPH1, HTATSF1, HYOU1, IARS1, IDH2, IDNK, IGF2BP3, IGLL5, IGSF8, IK, ILF2, ILF3, ILKAP, IMMT, IMP3, IMP4, IMPDH2, INA, INTS5, IPO5, IPO7, IPO9, IQGAP1, IREB2, IRS2, ISL1, ISOC1, ITIH2, ITIH4, JCHAIN, JUP, KARS1, KCTD20, KDM1A, KHDRBS1, KHSRP, KIF1B, KIF21A, KIF2A, KIF3C, KIF5A, KIF5B, KIF5C, KIT, KLF16, KPLCE, KPNA1, KPNA2, KPNA3, KPNA4, KPNA6, KPNB1, KPRP, KRI1, KRR1, KRT1, KRT10, KRT14, KRT16, KRT17, KRT2, KRT3, KRT31, KRT33A, KRT5, KRT6A, KRT6B, KRT7, KRT74, KRT78, KRT82, KRT85, KRT86, KRT9, KRTAP11-1, KRTAP3-1, KTN1, LANCL1, LARP1, LARP4B, LARS1, LAS1L, LASP1, LBR, LDB1, LDHA, LDHB, LEMD2, LGALS1, LGALS3BP, LIG3, LIMA1, LIMCH1, LMAN1, LMNA, LMNB1, LMNB2, LONP1, LRP1B, LRPPRC, LRRC47, LRRC59, LRWD1, LSM1, LSM12, LSM14A, LSM2, LSM3, LSM4, LSM6, LSM7, LSM8, LTF, LUC7L, LUC7L2, LUC7L3, LYAR, LYPLA2, MAB21L1, MACF1, MACROH2A1, MACROH2A2, MAD1L1, MAGED1, MAGOHB, MAK16, MAP1B, MAP2, MAP4, MAP4K4, MAP7D1, MAPK1, MAPRE1, MARCKS, MARCKSL1, MASP1, MATR3, MBD3, MCM7, MCRIP2, MDC1, MDH1, MDH2, MDK, MEAF6, MECP2, METTL14, MEX3A, MFAP1, MIA3, MIF, MMS19, MOGS, MOV10, MPHOSPH10, MRPL14, MRPL15, MRPL40, MRPS34, MRTO4, MSH2, MSH4, MSH6, MSI2, MSL2, MST1, MT-CO2, MTA1, MTA2, MTDH, MTHFD1, MTOR, MTPN, MTREX, MTX2, MVB12A, MYBBP1A, MYEF2, MYH10, MYH9, MYL12A, MYL6, MYO10, MYO18A, MYO1A, MYO1B, MYO1C, MZT2B, NAGK, NAP1L1, NAP1L4, NARS1, NAT10, NCAM1, NCBP1, NCBP2, NCBP3, NCKAP1, NCOA5, NDC1, NDNF, NDUFA10, NDUFS1, NEDD1, NELFA, NES, NFAT5, NHP2, NIFK, NIPSNAP1, NIPSNAP2, NKAPD1, NME1, NME1-NME2, NME7, NNT, NOC2L, NOC3L, NOC4L, NOL10, NOL11, NOL6, NOL7, NOLC1, NONO, NOP10, NOP14, NOP2, NOP56, NOP58, NPM1, NPM3, NPR2, NRAP, NSMCE3, NSUN2, NT5C3A, NUCKS1, NUCLEOLIN, NUDT21, NUMA1, NUP107, NUP133, NUP153, NUP155, NUP160, NUP205, NUP210, NUP214, NUP35, NUP37, NUP43, NUP54, NUP62, NUP85, NUP88, NUP93, NUP98, NXF1, OBP2A, OGT, OSBPL8, OTOF, OTUD4, P4HB, PA2G4, PABPC1, PABPC4, PAF1, PAFAH1B2, PAFAH1B3, PAICS, PAIP1, PALLD, PARD3, PARK7, PARN, PARP1, PBRM1, PBX1, PCBP1, PCBP2, PCBP3, PDAP1, PDCD11, PDCD5, PDCD6, PDCD6IP, PDE4B, PDE4C, PDIA3, PDIA4, PDIA6, PDLIM4, PDLIM5, PDLIM7, PDRG1, PDS5B, PELP1, PES1, PFDN1, PFDN2, PFDN5, PFDN6, PFKM, PFN1, PFN2, PGAM5, PGK1, PHB1, PHB2, PHC2, PHF5A, PHF6, PHGDH, PHIP, PHOX2A, PHOX2B, PIH1D1, PIK3R6, PKHD1, PKM, PLA2G4B, PLEC, PLEKHA6, PLPBP, PLRG1, PLS1, PNN, POLDIP3, POLR1C, POLR2A, POLR2B, POLR2C, POLR2E, POLR2I, POLR2L, POLRMT, PON1, PPA1, PPAN-P2RY11, PPHLN1, PPIA, PPIB, PPID, PPIG, PPIH, PPM1B, PPM1G, PPP1CA, PPP1CB, PPP1CC, PPP1R12A, PPP1R8, PPP1R9B, PPP2CA, PPP2CB, PPP2R1A, PPP2R2A, PPP2R2B, PPP2R5C, PPP2R5D, PPP3CB, PPP6R3, PRAF2, PRDX1, PRDX2, PRDX3, PRDX4, PRDX5, PRDX6, PRKAR2A, PRKAR2B, PRKCSH, PRKDC, PRKRA, PRMT1, PRPF19, PRPF3, PRPF31, PRPF38A, PRPF38B, PRPF4, PRPF40A, PRPF6, PRPF8, PRPS2, PRR36, PRRC2A, PRRC2B, PRRC2C, PRSS12, PSIP1, PSMC1, PSMC2, PSMC4, PSMC5, PSMC6, PSMD1, PSMD12, PSMD13, PSMD14, PSMD2, PSMD3, PSMD6, PSMD7, PSME3, PSPC1, PTBP1, PTBP3, PTGES3, PTK7, PTPRC, PUF60, PUM1, PUM2, PUM3, PURB, PYCR1, PYGB, PYM1, QSOX1, R3HDM2, RAB10, RAB1A, RAB2A, RAB7A, RAC1, RACK1, RAD21, RAD50, RAE1, RALA, RALY, RAN, RANBP1, RANBP2, RANGAP1, RAP1B, RAP1GDS1, RARS1, RAVER1, RBBP4, RBBP7, RBFOX1, RBM10, RBM12B, RBM14, RBM15, RBM15B, RBM17, RBM20, RBM22, RBM25, RBM28, RBM3, RBM39, RBM4, RBM4B, RBM8A, RBMS3, RBMX, RBMXL1, RC3H1, RCC1, RCC2, RCN2, RFC3, RIMOC1, RING1, RNF20, RNF214, RNH1, RNMT, RNPEP, RNPS1, RP9, RPA1, RPA2, RPA3, RPAP3, RPF2, RPL10, RPL10A, RPL11, RPL12, RPL13, RPL13A, RPL14, RPL15, RPL17-C18orf32, RPL18, RPL18A, RPL19, RPL21, RPL22, RPL22L1, RPL23, RPL23A, RPL24, RPL26, RPL27, RPL27A, RPL28, RPL29, RPL3, RPL30, RPL31, RPL32, RPL34, RPL35, RPL35A, RPL36, RPL36A, RPL36AL, RPL37, RPL37A, RPL38, RPL4, RPL5, RPL6, RPL7, RPL7A, RPL7L1, RPL8, RPL9, RPLP0, RPLP1, RPLP2, RPN2, RPRD1A, RPRD1B, RPS10, RPS11, RPS12, RPS13, RPS14, RPS15, RPS15A, RPS16, RPS17, RPS18, RPS19, RPS2, RPS20, RPS21, RPS23, RPS24, RPS25, RPS26, RPS27, RPS27A, RPS28, RPS3, RPS3A, RPS4X, RPS5, RPS6, RPS7, RPS8, RPS9, RPSA, RRBP1, RRP1, RRP12, RRP1B, RRP7A, RRP8, RRS1, RSF1, RSL1D1, RSRC1, RSRC2, RTCB, RTL1, RTN4, RTRAF, RUVBL1, RUVBL2, S100A11, S100A8, S100A9, SACM1L, SAFB, SAFB2, SAMD4B, SAMM50, SAP18, SAR1A, SART1, SART3, SBF1, SBSN, SCAF1, SCAF4, SCAMP3, SCCPDH, SCRIB, SCYL1, SCYL2, SDC1, SDCBP, SDHA, SEC11A, SEC13, SEC16A, SEC22B, SEC23A, SEC23B, SEC23IP, SEC24A, SEC24B, SEC24C, SEC24D, SEC31A, SEC61A1, SEC61B, SEC63, SEH1L, SENP3, SEPTIN6, SEPTIN7, SEPTIN9, SERBP1, SERPINH1, SET, SF1, SF3A1, SF3A2, SF3A3, SF3B1, SF3B2, SF3B3, SF3B5, SF3B6, SFPQ, SFXN1, SGPL1, SGTA, SHC1, SHMT2, SIN3A, SKIC2, SKOR2, SKP1, SLC19A1, SLC25A1, SLC25A13, SLC25A22, SLC25A3, SLC25A5, SLC25A6, SLC3A2, SLIRP, SLTM, SMAD9, SMARCA1, SMARCA4, SMARCA5, SMARCB1, SMARCC1, SMARCC2, SMARCD1, SMARCD2, SMARCE1, SMC1A, SMC3, SMCHD1, SMG1, SMG5, SMG6, SMG7, SMG8, SMG9, SMN1, SMPD4, SMU1, SND1, SNRK, SNRNP200, SNRNP27, SNRNP40, SNRNP70, SNRPA, SNRPA1, SNRPB, SNRPB2, SNRPC, SNRPD1, SNRPD2, SNRPD3, SNRPE, SNRPF, SNU13, SNW1, SNX9, SON, SP3, SPATA16, SPATS2, SPCS2, SPRR1B, SPRR2G, SPTAN1, SPTBN1, SPTBN2, SQSTM1, SREK1, SRI, SRP14, SRP54, SRP68, SRP72, SRP9, SRPK1, SRPK2, SRRM1, SRRM2, SRRT, SRSF1, SRSF10, SRSF11, SRSF2, SRSF3, SRSF4, SRSF5, SRSF6, SRSF7, SRSF9, SSBP1, SSBP3, SSR4, SSRP1, ST13, STAG2, STAT3, STAU1, STAU2, STIP1, STK24, STMN2, STOML2, STRAP, STRC, STRN, STT3A, STUB1, SUB1, SUCLG1, SUGP2, SUMO1, SUMO2, SUN1, SUPT16H, SUPT5H, SUPT6H, SYMPK, SYNCRIP, SYNE2, SYNPO, SYNPO2, TADA2B, TAF15, TAGLN2, TANK, TARDBP, TARS1, TBC1D5, TBCE, TBK1, TBL1X, TBL2, TBL3, TCAF1, TCERG1, TCF4, TCOF1, TCP1, TDRD3, TECR, TELO2, TERF2IP, TES, TEX10, TF, TFAM, TFAP2B, TFG, THEM6, THOC1, THOC2, THOC3, THOC5, THOC6, THRAP3, THYN1, TIA1, TICAM2, TIPRL, TJP1, TKT, TLE3, TLN1, TMC3, TMCO1, TMED10, TMED4, TMEM33, TMOD1, TMOD3, TMPO, TNPO1, TNPO2, TNPO3, TNRC6C, TOMM70, TOP1, TOP2B, TOP3B, TOR1AIP1, TP53BP1, TPI1, TPM1, TPM3, TPM4, TPR, TRA2A, TRA2B, TRAF2, TRAPPC10, TRAPPC3, TRAPPC9, TRIM21, TRIM25, TRIM28, TRIM56, TRIM68, TRIP12, TRMT112, TSLIG3A, TSLIG3B, TTI1, TUBA1A, TUBA1B, TUBAL3, TUBB, TUBB2A, TUBB2B, TUBB3, TUBB4A, TUBB4B, TUBG1, TUBGCP2, TUBGCP3, TUBGCP4, TUBGCP5, TUBGCP6, TUFM, TXN, TXNDC12, TXNDC5, U2AF1, U2AF2, U2SURP, UACA, UBA1, UBA52, UBAP2L, UBE2D3, UBQLN4, UBTF, UBXN1, UCHL1, UNK, UPF1, UPF2, UPF3B, UQCRC1, UQCRC2, URI1, USO1, USP39, USP5, USP9X, UTP14A, UTP15, UTP18, UTP3, UTP4, UXT, VAC14, VAPB, VARS1, VAT1, VBP1, VCP, VDAC1, VDAC2, VDAC3, VGF, VIM, VNN1, VPS11, VPS13C, VPS16, VPS28, VPS33A, VPS33B, VPS35, VPS51, VTN, WASHC1, WASHC2C, WASHC4, WASHC5, WBP11, WDR1, WDR12, WDR18, WDR26, WDR3, WDR33, WDR36, WDR5, WDR7, WDR82, WTAP, XPO1, XPO5, XPO7, XPOT, XRCC1, XRCC5, XRCC6, XRN1, XRN2, YBX1, YBX2, YES1, YLPM1, YTHDC1, YTHDF2, YTHDF3, YWHAB, YWHAE, YWHAG, YWHAH, YWHAQ, YWHAZ, ZC2HC1A, ZC3H11A, ZC3H14, ZC3H4, ZC3HAV1, ZCCHC14, ZCCHC3, ZFR, ZMYM2, ZNF207, ZNF326, ZNF512, ZNF568, ZNF598, ZNF638, ZNF687, ZNF845, ZNRD2, ZRANB2, ZRSR2, ZSWIM8, ZYX
Column: elife-24722-supp1.xlsx-Cu-GENE

Paper: PMC5400511 (part 1 of 2)
